Paper: PMC12514283
Gene lists read by software from the paper's tables and supplementary files (Rummagene). Names were converted to human gene symbols, whatever the organism studied; row order is not kept.

Column: 41598_2025_8564_MOESM3_ESM.xlsx-6-C3vsC4-Unnamed_0
Genes (1145): ART4 TMEM156 SSRP1 DDR2 KCNK2 TPTE2 CD48 IL2RG SCNN1G FANCE LPIN1 OTOF SERPINB9 KCNA3 CD3G LYZ GPR85 TXNDC11 PCDHA3 TRAF3IP3 GXYLT2 IL32 TBXAS1 FJX1 LHFPL2 MMS19 C16orf54 ACAP1 M1AP ICOS CTSG NLRC3 TLR1 EYA4 PLPP5 SEMA3D KCNJ5 SNX20 SLC2A3 TYROBP TNFSF8 JAML FCRL1 PDGFRL GJB6 BTK FGF16 FOXR1 ITIH5 PCSK5 EMC1 KRT20 HEMGN SLC39A12 LCN8 C4B CYP2U1 GYS2 SLAIN1 SYTL5 DPYS RAB29 EOMES AGMAT FGL2 CEP72 OTOP3 GPR174 RAC2 TLR10 ICAM3 LY9 CCL3 ZNF385D C4BPB LIMK2 ENPP2 SYNPO2L IBSP AGRN PLCG2 CCDC141 CYSLTR1 CMA1 LAIR1 LRRC4C GAB3 PTPRCAP SLC4A10 TNFRSF13B CAMK2B BCL2A1 TBCEL MX1 MPEG1 KLRG1 KIF5C KLK15 ECM2 RAB39A HLA-DOB CNR2 CTHRC1 TLR6 NXPE4 GFOD2 CCDC170 ZC3H12D SH3BP2 GDF10 ADAM9 TXLNB CD14 UNC45B MGAT4B RAB33A CLMP TEX35 GCNT1 KCTD4 SLPI PRKCQ HAL DEFB103A TRIM55 TRAM1 NAALADL2 GNE PDK1 MICALL1 KLK8 EVI2B CR1 CXCR6 CORO1A PTPRC ITGA4 FRMPD2 MAN1A1 SPMIP4 FAM78A UPK3B SVEP1 SLC2A10 KNOP1 FCMR LMO3 MSRB3 CD53 WT1 UAP1 TRHDE PIP4K2A ENPP4 EBI3 ARRDC5 PSTPIP1 NCMAP PDGFD LPIN2 GJB2 POU2AF1 FCRL5 CD247 MEX3D C4A CCL19 HERC6 CD5 GABRB2 TOX CST7 FCGR3A ABI3BP HDAC9 TIGIT ARHGAP15 SEPTIN1 NGFR SLC9B2 ACSL5 SORBS1 FAM180A MEAK7 IFI44 HLA-DOA ACVR1C LRRC8A CD226 MS4A1 FBN1 CILP UTS2B LILRB4 ANK2 PGR TMEM39A CEP85L GPR171 MILR1 IL15 MSC FHL1 RNASE1 ALDH1A3 GPR65 FRMPD3 PRDX4 SIX1 EPB41L2 DCC PDCD1LG2 IL1B EXOSC6 RNASE7 SMPD3 TP53INP1 MARCHF1 CLECL1 TIMP4 CCDC92B SNX10 FCRL2 MC4R ANO4 GTPBP2 PIM2 AGTR1 BICC1 HSD17B11 SEZ6L2 KCNT2 AKNA DMP1 PTPN7 CRISPLD2 SLAMF8 KCNA2 STAB2 SGCD ZSWIM4 SLC41A2 IFI6 ADCYAP1 WDR64 SASH3 ZFHX4 THBS4 GZMM GRAMD4 IL12RB1 NHSL1 CTSC EXOC7 SPIB IQGAP2 CALCR SP4 CLEC17A PROSER2 CP NOVA1 CD3D NCAM2 PDGFRA DIS3L2 TH MEDAG MTNR1B RINL LGALS12 CD79A SLC17A9 ZNF215 KCNJ10 GPM6A CRACDL PLCL2 KLF12 FDXR SLC8A2 ICAM4 CWC25 STPG3 KCTD12 PAG1 SHROOM2 MME CD8A GZMB XCL2 GFRA2 TMEM119 DNASE1L2 GZMA STRN4 KLRC3 TIMP3 RUNX2 UBD TNNI2 C1S PI3 CD69 TMEM252 S100A7A CNFN AOC3 VIPAS39 HLA-DPB1 CPA3 SYNDIG1 LGI2 KLHL6 KLC1 KRT37 THEMIS CD40LG TDO2 CR1L PIK3R5 TAF11 NCF4 LCK MGST1 KCTD16 CDH22 IFNL3 IPCEF1 IFNAR2 SLC7A7 FPR2 NAIP PPARG CD19 MS4A4A FLI1 ALDH1A1 GFI1 UTS2R TPST1 FCGR1A EPB41L3 NUGGC DSEL RUMY4 MKX ISL2 RAB8B TMEM244 HERPUD1 NCCRP1 GSPT2 TNIP3 SERPINA1 CYBB CIBAR2 CRYBA4 IGF2BP3 TCN1 FOXG1 COL10A1 SEPTIN6 ADGRD1 ACSS3 GPR34 PLPP3 MGAT4A ZBTB20 BTLA SRGAP2 IFIH1 CD52 AOX1 GP6 LCP2 LCE3D VNN1 IGSF22 TEKTL1 VOPP1 FREM1 PDCD1 RGS22 IGF1 TPSG1 SAXO2 HNMT FRMD8 SKAP1 ITGA8 RHEX GIMAP2 ZNF804A OAS3 TNFSF13B TRIM72 FTL LRRC63 TENM1 SLIT2 P2RY10 ST6GAL1 DNAJB9 RORB LRRC25 LEPR SLC15A2 ADAM22 ACSM5 AKR1C3 SEL1L3 CCDC69 IRF8 SP140 PLEKHA2 SCIMP GABARAPL1 LORICRIN NLRP10 ASPRV1 SYNPO2 KCNMA1 KCNAB1 CD2 PMP22 PTGDR IRF4 FETUB RGS18 LCE1B PLCE1 CCR1 TMEM145 CD38 SYTL3 MEI1 CDA KDM5C CD244 HP RSAD2 BMS1 IRAK3 CSF1R MEST TMEM236 PYHIN1 KLK9 NEK6 BHLHE41 TLCD4 CALHM6 ATP8B2 IGSF6 CD160 TRAF7 WFDC12 MYO1F MPO C19orf38 UBASH3A SLFN14 PHLPP1 ADAM12 CDO1 SHISAL2A FYB1 CNGB1 PNOC GTF3C1 PABPC5 TNNT2 CDH4 MAP1LC3C GPAM SLCO2B1 ANKRD44 PIK3AP1 TMEM163 CXCL17 ARHGAP9 SRGN DIO3 ARHGEF6 CASS4 C3AR1 PITX1 CCN4 ACSL6 TESPA1 RHOF XRCC1 ACP7 BEND4 CFI CGB8 LCE1E OR52L1 LCE3C F13A1 RUNX1 CREB3L2 ARL6IP5 HSPA13 RSPO2 INHBA APOBEC3G DDX19A CPNE5 PCDHB16 ADGRD2 EAF2 ITK SAMSN1 JCHAIN GBA3 FGF13 USP18 ABCC9 BST1 LAMP5 ABCG4 TRIM5 CRYBB1 IL2RA AOAH CADM2 CERKL SERPINB13 RPE65 FANCC HAMP CRYL1 GNG14 ADGRG5 SOAT1 TRAK1 RAB39B SCML4 FABP4 FHAD1 IFIT1 NDST1 PDE7B CD5L PARP15 RUNX1T1 SCD BHMT2 PRELP BANK1 RGS7BP JAKMIP1 SLIT3 MFAP4 RECK HLA-DPA1 CLIC6 BFSP2 LOX TBX21 KDELR3 TSPAN16 PTGER4 CD302 WIPF1 CNTN4 RNF128 GZMK LCE2A RNF222 HDC OLFML1 PRPF40B KCNMB3 TLR8 CACNA1E SMPDL3B IL7R DERL3 SEC11C CXorf65 CCL4 RHOU CD6 GZMH CCDC85C ITM2C PIK3CD LCE3B OGN DENND5B SMIM43 BHLHA15 SYT8 SMIM10L2A TNFSF4 OMD SPACA4 NUCB2 PRKD1 GPR50 PCED1B SLA CPA4 ZAP70 MPP1 TEX19 CD180 CCL25 DOCK4 PGBDF TRABD2A SMARCA4 EXTL3 STOML3 CD163 CALML3 C7 TNFRSF17 CD4 CCDC152 PLA2G5 STK33 DRD3 PLXNC1 SGTB TMEM100 SFMBT2 IL37 QNG1 FMOD GPRIN3 XAF1 CAMK4 CDH11 SLAMF1 POU2F2 IL21R FBLN5 SIGLEC8 IFI44L ZCCHC24 SLCO5A1 DGCR8 ZNF80 HELZ2 APBB1IP KATNIP P2RY8 KRTAP17-1 RCC2 GPSM3 HPR UTS2 GIMAP6 OTULINL KLRC2 CHAC1 PIK3CG P2RY12 STON1 FCGR2B NXPE3 CCDC80 LAX1 FCRL3 ITM2A FBXL19 TBC1D10C TASL ALDH1L2 GIT1 GFPT2 NEUROD2 WAS NOX4 TMEM71 PTPN22 VIPR2 PAX5 GCSAML KLK5 FCGR2A S1PR4 CRTAM CD86 SPAG4 CD96 SLAMF6 CTSW NMT1 GNA11 HCST SELL TFEC ELOVL2 ERLEC1 PCDHB7 GLIPR1 PREX2 LCE3E SELPLG CD1D ITGBL1 RASSF4 RAB42 SLC46A3 CCDC163 CPVL DOCK2 SLC46A1 CPLX3 CDC42SE2 ZNF831 STAT4 JSRP1 E2F5 SNAI3 OTUB2 CR2 KLK13 JAKMIP2 SIGLEC6 BEST2 GBP5 NRK BSND MS4A2 ZDHHC2 HTR3A TREX2 GREP1 CEACAM21 DOT1L DNAAF5 COLEC12 DOK4 DAB2 PTP4A2 ULK1 ATP12A CLPS SLA2 PRKACB CXCL12 LCE1C ELOVL5 P2RY14 SLC17A5 CD27 CLEC2D KRT16 SIDT1 ARHGAP27 TPK1 DPEP1 CEP128 NYAP2 TJP2 FSTL1 TIMD4 CD163L1 RNASE6 GSDMA SSTR3 LPXN DRAM1 MIXL1 RANBP3L UPK3A SEC24A MED24 ABCA6 CSTA SAMD3 CD79B DTHD1 FBXO39 CYP2W1 DMXL2 CDC42BPB PPP1R13B MYO1G SEMA3F EIF2AK3 CFL2 TNFSF14 PLA2G2D PARM1 ZNF710 PLEKHG5 PCDHB10 ITGB2 LIG1 CARD11 C4orf50 SLAMF7 SH2D2A SPRR2A LVRN FUCA1 OAS2 FRZB LCE3A S100A7 DUSP26 TXNDC5 NR5A1 CTSS ZBP1 CYTH4 CBARP SLC25A53 GIMAP4 LAMA2 STAP1 PDLIM3 PRUNE2 ARHGAP20 LCE1A FNDC3A CCL5 BNIP5 IGLON5 CMKLR1 ERMN P2RX5 KCND2 GNG2 CHST11 FNDC3B FCRL6 STK17B FCER1G MFAP5 FMNL1 UCP2 PIP5K1B CATSPER1 TMC8 VASH2 CDK14 IL36RN HTR2B TNNI3 SLC22A23 NFATC2 CCL4L2 IRAG2 CACNA1H WDFY4 ADAM15 TMEM176B GFRA1 NKG7 DLL1 CD3E KMO BTG2 LPAR1 LRP1B SIX4 BHLHE22 DNTT XBP1 FASLG MS4A4E VAV1 TLR7 CD70 LPL VCAN GTSF1 IL38 CXCL8 TNFRSF9 MAP2 ADA2 FAM222A HOXA13 SCO2 EEIG2 NTN5 DDIT4L FICD KLK12 AIF1 COL4A4 ISG15 F8 CSAG3 JAK3 CD8B ANK1 FCRLA RGS12 RUBCNL ELN C10orf67 IL5RA ARSB FGF17 NEDD9 IKZF1 TFF3 TAGAP SLFN11 DPP3 PRF1 C12orf42 HTRA4 SAMD4A DIPK1A SMOC2 MCF2 KRT4 VNN2 CCL3L1 RNF223 RHAG GPR183 PLEK ZNF544 NCKAP1L PCNT PRKCG LCE1F CD33 APOBEC3D IL10RA PCDH9 IL10 EPDR1 IKZF3 LCE5A DOCK11 CTSK RBMS3 TET1 GDA MS4A7 CXCR3 GRIN1 SLC4A4 ENPP3 EPHB4 VPREB3 KCNH2 SIGLEC10 EVI2A ACOD1 KLRC4 PCOLCE2 CYFIP2 TSHR APOBEC3C NCF1 FOXH1 SIT1 ATP1A3 IL6ST GATAD2A SPINK9 ALOX5AP TRIM67 RHOH VCAM1 LITAF SPINK7 KYNU PDCD11 SMCO4 FBP1 PLXNA1 CARMIL2 ITGAD SSR4 ZFPM2 CYBA IL2RB FAM149A PTPRJ COL4A3 CD200R1 ADAM28 HAVCR2 RAB37 LILRB1 PDE3B SSPN SDCBP LY86 RNF130 PTCD1 CASP5 CLEC9A STRIP1 CD28 RUMY1 ADGRE1 FPR1 SEL1L PARVG HGF RGS13 TPSAB1 SPRR1B PLAAT5 CRNN FAM177B MAP4K1 TLR9 GGTA1 SLFN12L IFI27 LCP1 DCLK1 CCR4 TLR4 PTPRQ DPYD MUC16 NLRP14 PCDHB12 SIM1 CCDC63 TMEM176A GRAP2 SIRPG CFH MAEA CLEC12A PRKCB HCK SACS FUT8 C11orf21 MZB1 RASSF2 CYTIP ATP8A1 DOCK8 FBXO40 CD22 ATP8B4 RUFY3 INA TENT5C ZEB2 CD37 SLC1A6 MS4A6A TCF19 SLC26A9 SPOCK2 FKBP11 LRRIQ3 SELENOP SV2B ADAMDEC1 OAS1 GPR18 PIP5KL1 ST8SIA4 PPP2R5A CSAG2 MATK RESF1 PDE5A TREML2 TTC16 GALM IGLL5 DERL1 MCTP1 GAS2L1 FRMPD1 TAS1R3 CD68 PVR CATSPER4 TMEM200A CCR2 IFNG CELF2 NEGR1 ABCD2 PARP12 KLRD1 MUSK CD84 OTOP2 DUSP7 SCG3 CRCT1 RAB27A FOLR2 ADAMTS3 SEC24D BAG2 FCN1 ITGAL ADH1A RIPOR2 SYCN AMPD1 KLRK1 HVCN1 HTN1 CCR5 TCHP KLRB1 MAPKBP1 TNFAIP8 LILRA1 COL14A1 CTSO HSH2D AGT TRAT1 CLEC1B PLXNA2 RASSF8 BIN2 FBXO16 FAP FAT4 PATL2 PTGFR IGLL1 CPED1 IFNE PABPN1 MTARC1 PABPC4L C22orf23 SH2D1A LBP FMO3 ZNF275 HCLS1 NCEH1 RAB30
